Paper: PMC9967009
Source: Rummagene, which extracts columns of genes from supplementary tables. Genes are given as human symbols even where the study used another organism, and not in the table's order.

Column: pharmaceutics-15-00533.nxml--Formulation_Code
Caption: selected for further study. The composition of the prepared transferosomal formulations is clarified in **Table 2**  Composition and characterization of RSM-loaded transferosomal formulationsF1F2F3F4F5F6F7F8F9F10F11F12
Genes (10): ATP5PF F10 F11 F12 F2 F3 F5 F7 F8 F9
